Paper: PMC11121014
Source: Rummagene, which extracts columns of genes from supplementary tables. Genes are given as human symbols even where the study used another organism, and not in the table's order.

Column: ijms-25-05374.nxml-Table_1-Chemokine_Receptor
Genes (7): CXCR1 ACKR3 CXCR4 CXCR6 CXCR3 CXCR2 CXCR5

Column: ijms-25-05374.nxml-Table_2-Investigated_Chemokine
Genes (17): ACKR3 ACKR4 CXCL9 CXCL11 CXCR2 CXCL12 CXCL16 PPBP CCL18 CXCL1 CXCR3 CXCR4 CXCL8 CXCL3 CCL21 CXCL14 CCL2
